Paper: PMC3716611
Source: Rummagene, which extracts columns of genes from supplementary tables. Genes are given as human symbols even where the study used another organism, and not in the table's order.

Column: pone.0070123.pdf-1-Unnamed_2
Genes (15): KLK1, KLK10, KLK11, KLK12, KLK13, KLK14, KLK15, KLK2, KLK3, KLK4, KLK5, KLK6, KLK7, KLK8, KLK9

Column: pone.0070123.pdf-2-Unnamed_2
Genes (16): MMP1, MMP10, MMP11, MMP12, MMP13, MMP19, MMP2, MMP20, MMP21, MMP23B, MMP26, MMP28, MMP3, MMP7, MMP8, MMP9

Column: pone.0070123.pdf-3-Unnamed_2
Genes (19): ACTA1, ACTA2, ACTB, ACTBL2, ACTC1, ARHGEF37, ARHGEF4, ARHGEF9, CDC42, CDC42BPA, CDC42BPB, CDC42BPG, RAC1, RHOA, WAS, WASF1, WASF2, WASF3, WIPF1

Column: pone.0070123.pdf-4-Unnamed_2
Genes (11): KRT1, KRT10, KRT14, KRT15, KRT16, KRT17, KRT18, KRT5, KRT6A, KRT6B, KRT8

Column: pone.0070123.pdf-5-Unnamed_2
Genes (20): DSC1, DSC2, DSC3, DSG1, DSG2, DSG3, DSG4, GJA1, GJA10, GJA3, GJA4, GJA5, GJA8, GJA9, GJB1, GJB2, GJB3, GJB4, GJB5, GJB6

Column: pone.0070123.pdf-6-Unnamed_2
Genes (13): CXCL1, CXCL10, CXCL11, CXCL12, CXCL13, CXCL14, CXCL16, CXCL17, CXCL2, CXCL3, CXCL5, CXCL6, CXCL9
